Paper: PMC7209105
Source: Rummagene, which extracts columns of genes from supplementary tables. Genes are given as human symbols even where the study used another organism, and not in the table's order.

Column: pone.0232990.s001.docx-0-Gene
Caption: applied for all patients (Fig 2), discussed below and in more detail in the **S1 Appendix**  S1 Appendix to ‘Identifying underlying medical causes of pediatric obesity: Results of a systematic diagnostic approach in a pediatric obesity center’.(DOCX)  Click here for additional data file
Genes (44): ALMS1 ARL6 BDNF CCDC28B CEP290 CRHR2 FLOT1 G6PC1 GNAS IRS1 IRS2 IRS4 KIDINS220 LEP LEPR LZTFL1 MAGEL2 MC3R MC4R MCHR1 MKKS MKRN3 MKS1 MRAP2 NDN NTRK2 PAX6 PCK1 PCSK1 PHF6 POMC PRKAR1A PTEN SIM1 SNRPD2 SNRPN SPG11 TBX3 THRB TMEM67 TRIM32 TTC8 TUB WDPCP
